Source: Rummagene, which extracts columns of genes from supplementary tables. Genes are given as human symbols even where the study used another organism, and not in the table's order.

Genes (10): CHDH, USP9Y, RPS4Y1, CXCL3, NUAK1, IGLL5, WNT3, PPP1R14A, SCGB3A1, SAXO2
Column: srep31209.nxml--Target
Caption: S6, and the expression level of those genes was higher in PTSD group. In **table 6**  The top ten up- or downregulated genes from our dataset and the DNA methylation percentage of their corresponding CpG sites obtained from GSE21282 GEO datasetsG0S2CNTNAP3BCAMALPLADMHCAR3FFAR2HSP70BCXCL6NOVWNT10BENO2CLIC3S1PR5ADAMTS1IGFBP3NUAK1CHDHSCGB3A1WNT3

Genes (18): ALPL, WNT10B, WNT3, CHDH, FFAR2, ADAMTS1, CXCL6, HCAR3, G0S2, CNTNAP3, CLIC3, NUAK1, IGFBP3, ENO2, S1PR5, SCGB3A1, BCAM, ADM
Column: srep31209.nxml--Gene

Paper: PMC4980621
